Gene lists read by software from the paper's tables and supplementary files (Rummagene). Names were converted to human gene symbols, whatever the organism studied; row order is not kept.

Genes (11): APOE ARMS2 BTD CFH COL4A2 F5 HFE INHA PPARG PRSS1 TRIM22
Column: v1.xml-Table_1-Gene

Paper: PMC6510504
